Paper: PMC8728658
Source: Rummagene, which extracts columns of genes from supplementary tables. Genes are given as human symbols even where the study used another organism, and not in the table's order.

Column: jamaneurol-e214781-s003.xlsx-Supplementary_Table_4-Liao_C_Castonguay_C-E_Heilbron_K_et_al
Caption: eTable 4. Significant brain omnibus transcriptome-wide association study  Click here for additional data file
Genes (226): TTC21B IDH3A RAD51AP2 C8orf58 LRRC1 COA6 SLC10A5 HACD4 ECM2 ATP5MC2 ARFIP1 PCDHB9 RRP12 GREM2 ITGB4 MPPED1 ASB16 RBIS WDR73 RPS6KC1 EVI5 DHFR TMED4 MIX23 C15orf61 SYCP2L PAK6 SNX17 PRSS3 DRG2 GNAQ POGK LRRCC1 PCDHGB2 MRPL14 MYCBPAP PCDHB10 PCDHA1 MSL2 CMPK1 SNRPC METTL13 WDPCP C1QTNF6 VPS4A GNB5 QRICH1 PCDHA11 RASA1 FAM153A TMCC2 IK TMEM139 DHX36 ANKS1A PRDM4 UBQLN4 C17orf75 PCDHA8 PDIA4 ZNF284 PROZ VPS16 TOM1L1 MYOM2 KCNH2 PCDHA13 PLIN3 FAM114A1 NDUFS3 C2orf42 RPS6KL1 SMIM45 POLR3K HARS1 MTRR SUSD5 NNT RMI1 PCDHA10 IFT27 FBLN7 LRCH1 CHPT1 SMIM19 SEMA4B SRSF12 PCDHB2 FLVCR1 SHBG LMBRD1 RIIAD1 CD59 NUDCD3 RAD51C ASCC2 GNA14 NIP7 C12orf75 TDRD3 EPS15 DOCK8 IQANK1 PROCA1 LDHAL6A PCDHB7 LRRC25 PDF FRAS1 CLDN4 BNIPL BATF3 CDC14B ZNF470 SNRNP27 SLAMF8 LRRC8B GABRA2 RAB29 FBXO34 LDAF1 RAB27A BACE1 SHARPIN CIB1 ZNG1A TADA1 SLC35G2 MTOR BDH2 RBBP5 COL18A1 MDK ARSA PGM2 RGS14 LDHC CYP2D7 MXRA7 ANKRD42 GSTM3 SEMA6C MRPL34 C22orf31 PCDHA9 FMNL3 STMN4 LRRN2 SLC39A13 UCK1 FAM43A TBC1D8 TOM1L2 C1QTNF4 CRNKL1 AFDN ARHGAP22 FAHD1 PAIP1 PSMC3 PDHB COX6A1 IFT172 EAF2 CRIPTO UBXN6 KRTCAP3 RINL TAS2R4 STXBP4 MOV10L1 ZNF880 EEF1AKMT3 RPS10 WIPF1 CCDC88C NIPSNAP1 COL16A1 ZNF410 HACE1 PPP6R2 ANGEL2 TMEM17 PPP4R1 ZNF454 NEFL TMEM81 LMF2 PCDHB8 PDGFRL NEURL3 PCDHA7 MGAM PRXL2B KHDC3L TEX14 DHRS13 CAPRIN2 TRAK2 MAP3K4 ZNF626 ADAM17 NTSR1 ECE1 ZC2HC1C PCDHA3 XPO4 ROGDI DISP2 BLTP3A AGAP9 CNTRL DNAAF10 PCDHB16 BACE2 FAM86B2 CATSPER4 HSD17B4 PCDHA4 ZNF506 PCDHA2 GUCY1A1 GSTP1 GNE PNMT ERGIC3

Column: jamaneurol-e214781-s002.xlsx-Sheet1-Unnamed_1
Caption: eTable 3. Significant transcriptome-wide association hits for ET  Click here for additional data file
Genes (612): CIB2 GLS SMAD9 TMEM17 ANKAR GFRA1 URB1 SLFNL1 MIF4GD RIIAD1 ATP8B4 TOM1L1 C2orf42 ZNF155 GOLGA6L4 PDE3A MRPL58 EXOG MROH1 ATAD3C USP17L7 CXXC5 LRRC55 HSD17B4 C3orf18 ZNF236 LRCH1 CDH13 NUDCD2 MESD COL16A1 CMPK1 NSMAF KCNH2 CDAN1 HLA-DQA1 SEMA6C MFHAS1 FDPS CADPS2 SSRP1 RAB36 CEP250 GOLGA4 CRIPTO PACRGL SMIM45 DSTYK CCDC32 DUSP8 RAB29 ZFAND1 DNAAF4 ADD3 FAM167A SHBG ZNF410 THRA WRNIP1 CACNA1B TIMM13 ZNF626 SH2D7 PIBF1 ZNF548 DHRS13 UQCC6 BRF1 UTP6 MXRA7 IQANK1 RAP1GDS1 RBIS ASB5 SNTG1 TEX264 SGIP1 DARS1 TMEM63B LRRC1 PRMT8 C12orf75 PPP6R2 OR14I1 UBE2H NDUFA9 ATL3 PCDHA4 DHFR MARK2 SACK1H TAP2 ADAT1 GOLGA8A MYO1D ZRANB2 NFATC3 IMPA1 THOP1 CTU2 TATDN1 ORMDL3 COL19A1 LRRC25 MCM3AP GJB2 CTNNA2 SUOX SAXO4 PNMT HOOK2 RMI1 BEST3 PPP4R1 IDH2 PCDHB10 PCDHA9 PTGR2 NDUFS3 MAST2 COA6 LARS1 PTPRJ CD14 MYBPC3 PCDHA1 TMEM216 AFDN TGM1 PCDHA10 LRRC8C CCDC149 MYO5A PRSS35 SPOCK2 NDUFAF2 YLPM1 PCDHB7 MPP4 C5orf34 LRP4 ECE1 ZC2HC1C NUCKS1 TEX14 GLDN ZNF814 RHOT1 PAK6 DDB2 ID1 TFB2M VGLL4 PXMP2 WDR48 DEFB134 ACTR3B EPHX2 MAEL CCDC90B ST3GAL3 IL17RE ZNF610 TDRKH SETD3 ATP5MC2 EML2 SETDB1 HAS3 PCDHB8 NEIL1 TMEM81 RIMKLA ITPRIPL1 FGFR4 ZGRF1 PCCB MPPED1 OR2L13 RPS27L FAAP20 STK32C MTLN SENP2 ZNF454 PCDHA3 MRPL14 PLIN3 IDH3A ARVCF NEURL3 NLRP14 KRTCAP3 MADD ADAM19 MIX23 COG8 HFE NAT2 TRIM26 PCDHA11 BMPR1B POGK PTGFRN GABRA6 CISH GNB1L OAF KIAA1549L HSPA12A AKAP10 PCDHGB2 C19orf47 MGAM FAM43A NPIPA8 ZFYVE16 SUCLA2 NOTCH4 FLCN RALBP1 ZNF519 UROD ZNF100 TOM1L2 POLR3K FBXO34 RASA1 RNF185 MAPKAPK2 SPON1 LRRN2 SRSF12 MEIOC SRR PPARD C8orf58 STX2 PPM1L MAP3K4 RPS6KL1 PDE8B GSTM1 ZNF488 MSTO1 CRNKL1 TBCK TPP1 NSL1 DNAJC17 C10orf105 ACOT1 SLC25A24 FLNB STON2 MATR3 ZCCHC2 COX16 ST3GAL5 SHARPIN RBSN STK17A ARNT2 ACADVL WASHC3 PMS2 CEP78 EIF4G3 SPHKAP SEC61A2 SENP6 IFT27 COPRS PKNOX1 POLDIP2 WDR5 METTL13 STARD3 ADCY6 EPS15 EAF2 DEPTOR TRPC4AP CCDC88C PROCA1 ZNF554 FAM180B GART EVI5 ANK2 RABGAP1 KCNN3 STYXL1 LRRC7 CNTRL ASRGL1 STK33 ADRA2A POC1B ESPL1 SLC35E2B ZNF420 ADIPOR2 WDR27 GREM2 RPS10 GNE BDH2 RIMS2 CCDC25 FAIM2 BLTP3A PRODH CHRNB1 MMACHC JAKMIP3 TRIM37 GSDMB CD59 KHDC3L MRPL39 DOCK3 TADA1 LDHAL6A OBP2A SNAP91 LRRCC1 GABRA2 PCDHA13 BIN3 MAX CARM1 AREL1 DNAJC11 RBP3 LINGO1 DEGS2 PACSIN1 PCDHB2 DSG2 SAXO2 KIF17 C22orf31 INPP1 PPP2R3A GOLGA3 NSUN6 NKAIN4 SPPL2A SARM1 BTBD8 ACOT2 FAM193B PCDHA7 HEMK1 NRBP1 BEST1 MCMBP CLNK SRA1 THUMPD3 GTF3C2 BBS2 PDF HARS1 FAHD2B GOLGA8B PCDHA2 BTNL2 FNDC4 LMF2 MYH10 WDPCP NDUFC2 ADAM15 MTCL1 IFT88 TNNI3K MSL2 MLX UGCG ORMDL1 LRRC37B SH3BGRL2 PPP1R14D SEMA4B METTL21C TNNT2 PCDHA6 PDE4D MOV10L1 ANKRD30BL SNX17 FGGY PRKCB ZNF443 SUN2 SLC39A13 THOC5 ERGIC3 PHF23 PTPN5 ITGB4 TAS2R4 ASB16 WDR73 ZNF84 ME1 CAPN9 CORO7 PGAP3 PRSS3 ITGB1BP1 NIP7 RNF141 RELL2 ARMC10 ARPP21 PLPP5 NEXN BACE2 WDR25 ZNF284 CHTF8 PRDX1 VIPR1 RBBP5 ABHD14B STXBP4 TNFRSF10C PCDHA12 RPS23 TMEM145 KIF26B CDC14B NTSR1 DNAJC30 ACTMAP H6PD CLTA KNDC1 ANGEL2 MRPL18 HACD4 PLPP7 NDUFV3 PCNX3 SRC SETD9 CCHCR1 FLT3 WDR55 LMAN2L SMARCAD1 PCDHB16 PCDHB9 SPAG7 GDAP1 ZNF286A SLC30A4 VARS2 ASCC2 MXI1 OGFR TRIM2 SLC25A12 RPS6KC1 MYOM2 PRXL2B DLST MRPL34 RALYL RFC1 TBC1D8 TIMD4 DYNC1I2 SPATA7 BAALC EGR3 TSTD1 ABLIM1 CARHSP1 NUDT21 ZNF800 BACE1 FASTKD3 ARL6IP4 ZBTB1 IK PMS1 TVP23A CEP295 PPA1 BNIPL PSMC3 UBQLN4 VAPB ZNF143 APBA2 FLVCR1 CEP57 ECM1 PAIP1 REEP2 OLFM3 RBFA PCDHB3 CDC42SE1 DYNLT2 SCAMP3 GNPDA2 SRP9 RAD51C PRSS37 VSNL1 RAB27A NPAS2 SHC2 FGF11 ZNF91 IVD SUSD5 PDCD5 TTC21B LDHC NIPSNAP1 TAF10 TMED4 ZFYVE19 SLC10A5 LACTB2 NDST1 ALS2 TMCC2 GNA14 TIMM10 FAP UCK1 C1QTNF4 VPS4A MTCH2 EFHC1 ZNF425 PRDM4 ADGRA2 TMEM259 ZBBX DENND11 NADK SIRT1 SNRPG SKOR2 TERF2 C4A LIAS PPP6C TAS2R5 H3C6 SLC15A2 PM20D1 GNAQ PFKFB2 NCOA6 ZMAT4 BCR TMEM139 FRAS1 PDGFRL HLA-C THBS2 PDLIM2 TTC28 CREB3L4 GNAZ RPS19 CSMD2 KRTAP5-4 C1GALT1 LLGL1 SAR1A GABPB2 EFNA1 DRC8 PELO KHDC1L CIB1 PRSS12 TSPOAP1 NUDCD3 DRICH1 ZNF470 FAM114A1 EPCAM PCDHA8 WDR5B LDAF1 ASNSD1 TLR1 HDAC5 TTN SKA2 COX11 ZNF763 TYSND1 APRT CDC50A IFT172 USP15 PROZ RAD52 ZNF880 MDGA2

Column: jamaneurol-e214781-s004.xlsx-Supplementary_Table_5-Liao_C_Castonguay_C-E_Heilbron_K_et_al; jamaneurol-e214781-s004.xlsx-Supplementary_Table_5-Unnamed_2
Caption: eTable 5. Finemapping ET transcriptome-wide association hits  Click here for additional data file
Genes (25): TSPAN2 MX2 TFF2 PTGFRN MX1 TBX15 LCA5L PCP4 WARS2 PRDM15 TRIM33 HMGN1 IGSF5 TFF3 RIPK4 TRIM45 BACE2 MAN1A2 CD101 RSPH1 DSCAM SH3BGR SPAG17 GET1 FAM3B
